Source: Rummagene, which extracts columns of genes from supplementary tables. Genes are given as human symbols even where the study used another organism, and not in the table's order.

Genes (18): ATF7IP2, ATP2B1, BBX, BIN3, GALNT1, HCN4, HTR1B, IQGAP1, MBD2, MC5R, MDGA2, NMB, NPTN, NTN1, PIWIL4, TCIRG1, TPBG, VPS54
Column: fgene-14-1161696.pdf-3-Genes

Genes (640): AASS, ABCG1, ABRAXAS2, ABTB2, ACACB, ACAN, ACKR3, ACOT11, ACOT7, ACOXL, ACSS3, ACTN1, ADAM22, ADAMTS6, ADAMTSL1, ADGRB2, ADGRL2, ADH7, AGBL1, AGO3, AGPAT4, AGPS, AHCTF1, AHCYL2, AHR, AKAP13, AKAP19, AKAP3, AKR1B10, AKR1C8, ALKBH1, ANKRD34C, ANKRD44, ANKRD50, ANKS1B, ANO2, AP3B1, APAF1, ARHGAP24, ARHGAP44, ARHGEF16, ARID1B, ASAH2B, ASB5, ASCL4, ASIC2, ASXL3, ATF7IP2, ATP1A1, ATP2B1, ATP2B2, ATP6V0A4, ATP6V0E1, ATP8A1, ATP8B4, ATP9B, ATXN10, AUTS2, BAG1, BBX, BCAT1, BCKDHB, BCL11A, BEND7, BICD1, BIN3, BIRC3, BIVM-ERCC5, BLM, BRD7, C12orf42, CABIN1, CABYR, CACNA1A, CACNA1C, CACNA1D, CACNA2D3, CACNB2, CADPS, CAGE1, CAMK1D, CAPN8, CARMIL1, CASZ1, CC2D2A, CCDC141, CCDC171, CCDC57, CCSER1, CD109, CD2AP, CD300A, CD5L, CDA, CDH13, CDH2, CDH6, CEACAM4, CELF2, CELF4, CEMIP, CEMIP2, CEP152, CEP83, CFAP57, CGN, CHD8, CHLSN, CHODL, CIBAR2, CKAP5, CLEC4A, CLMB, CLXN, CLYBL, CNGB3, CNKSR3, CNTN5, CNTN6, CNTNAP4, COL12A1, COL21A1, COL22A1, COL26A1, COMMD1, COMMD10, CORO2A, CPB2, CPEB3, CPLX2, CPNE4, CPS1, CPVL, CRB1, CRMP1, CSMD1, CST7, CUL9, CXADR, CYP4F22, CYRIB, DAB1, DCAF4L2, DCLK1, DDX10, DDX31, DDX50, DDX60, DGKB, DHX35, DLGAP1, DLGAP2, DMRT1, DNAAF9, DNAH11, DNAH17, DNAH5, DNAI2, DNMT3A, DPP10, DPY19L3, DRAM2, DRD2, DTNA, DUOX1, EBF1, ECHDC1, ECHDC3, EEF1D, EGFR, EGLN3, EIF2B5, EIF3B, ELAC2, ELOVL4, ELP3, EML1, EPHA6, EPHA7, EPHA8, EPHB1, EPOR, EPS15, ERBB4, ETS1, EXOC5, EXOSC2, FABP1, FADS2, FAM114A2, FAM135A, FAM20C, FANCC, FARP1, FARS2, FAT4, FBLN2, FBN3, FBXL7, FBXO28, FCHO1, FCHO2, FCHSD2, FHAD1, FHIT, FHOD3, FKRP, FOXK1, FOXN3, FOXP1, FRMD4B, FRMPD2, FTO, FYN, GABBR2, GABRA6, GABRB1, GADL1, GALNT1, GALNTL6, GFRA1, GLIS3, GMDS, GNE, GPC5, GPHN, GPM6A, GRID1, GRIN2B, GRM1, GSK3B, HACD3, HBG2, HCN4, HIPK1, HIPK3, HIVEP2, HIVEP3, HMGA2, HS3ST1, HTR1B, HTR2A, HYDIN, HYKK, ICOS, IFI44L, IFNA14, IFT56, IFTAP, IGSF3, IKZF1, IL20RA, IL22RA2, INO80C, IPO5, IQCJ-SCHIP1, IQGAP1, IQGAP2, IRAG1, IRAK2, ITFG1, ITGA8, ITGAV, ITPRIPL2, KATNAL2, KBTBD8, KCNB2, KCNH5, KCNJ15, KCNJ6, KCNQ1, KCNQ5, KCNT1, KCNT2, KIAA1217, KIDINS220, KIF17, KIF6, KIF7, KIRREL1, KITLG, KLF13, KLHL23, KLHL3, KLHL32, KRI1, L3MBTL4, LANCL2, LCMT1, LENG8, LITAF, LMBR1, LMO7, LPAR1, LRBA, LRP1B, LRP5, LRRC30, LRRC37B, LRRC61, LRRC8D, LRRN2, LYZL1, MACF1, MACROD2, MAFB, MAG, MALRD1, MAP2K4, MAP3K7, MAP4K3, MAPK10, MAPRE2, MARK3, MBD2, MC5R, MCC, MCPH1, MDGA2, ME1, MEAK7, MED25, MED27, MEGF8, MEI4, METTL24, MFSD6, MGLL, MGST2, MPHOSPH8, MROH2B, MSH6, MTA1, MTCL1, MTMR3, MYT1L, NAALADL2, NARS2, NAV1, NAV2, NBEA, NCKAP1, NDEL1, NDUFA9, NECAB2, NECTIN4, NEGR1, NFATC1, NFATC2, NFIB, NINJ2, NKAIN1, NKAIN2, NMB, NMNAT2, NPL, NPTN, NR2C1, NRF1, NRG3, NRP1, NRXN1, NRXN3, NTAQ1, NTN1, NUAK1, NWD2, OC90, OLFM1, OR6J1, OR9Q1, OSBP2, OSBPL9, OSTF1, OTUD7A, PAPOLA, PARVA, PAX7, PCDH15, PCDH18, PCED1B, PCK1, PDE11A, PDE1A, PDE2A, PDE4B, PDE4D, PDLIM5, PDS5A, PDSS1, PDXDC1, PDZD2, PFKFB3, PHACTR1, PHC2, PIERCE1, PIEZO2, PIGF, PIK3C2G, PIK3CB, PITPNB, PITPNM2, PIWIL4, PLA2G6, PLCL1, PLD5, PLEKHA1, PLEKHG5, PLIN1, PPM1E, PPM1K, PPM1L, PPP3CA, PPP6R2, PRDM10, PRDM16, PRDM7, PRG2, PRG3, PRKAR1B, PRKCB, PRKCH, PRKD1, PRKG1, PRKN, PROM1, PRPF38B, PRPF40A, PRR5, PTCHD4, PTK2, PTK2B, PTPRJ, PTPRT, PTTG1, RAB19, RAB3IP, RAD18, RAD51B, RALGAPA1, RARS1, RASGEF1A, RASSF8, RBBP8NL, RBFOX1, RBL2, RBM47, RBMS2, RCAN2, RCN1, RCOR3, RELN, RGS10, RGS6, RGSL1, RHOH, RIMS2, RNF38, RNLS, ROBO1, ROBO2, RRH, RRM2, RTL10, RUNDC3B, RUNX2, RYR1, RYR2, RYR3, S1PR3, SAA4, SCIN, SCLT1, SCML4, SCNN1G, SDK1, SEC16B, SEMA3D, SEMA4D, SEMA7A, SENP2, SERAC1, SETD1B, SETDB1, SFRP4, SGCZ, SGK1, SH2D4B, SH3BP4, SH3RF3, SH3TC2, SHISA9, SIK3, SIPA1L1, SLA, SLAMF6, SLC16A10, SLC17A3, SLC17A4, SLC22A1, SLC22A23, SLC24A2, SLC24A3, SLC28A1, SLC28A3, SLC35F4, SLC36A1, SLC38A6, SLC4A7, SLC6A11, SLC8A1, SLCO4C1, SLCO6A1, SLIT3, SLITRK1, SLITRK6, SMAP1, SMARCB1, SMARCC1, SMIM20, SNAP91, SNTG1, SNTG2, SNX13, SNX29, SORBS2, SORCS2, SP4, SPAG17, SPDL1, SRCIN1, SRD5A3, SRGAP1, SRGAP3, SSMEM1, SSUH2, STAP1, STK3, STK33, STPG2, STPG4, STUM, STX3, SUGCT, SULT1E1, SUPT3H, SYNPR, SYT1, TAB1, TACR1, TACR3, TAF4, TAOK3, TBC1D16, TCERG1L, TCF4, TCF7L2, TCIRG1, TDRD1, TENM3, TENT2, TEX9, TFAP2A, TFPI, TGFB2, THSD4, TIGAR, TIMMDC1, TLCD3B, TLL1, TLN2, TMED3, TMEM182, TMEM37, TMX3, TNFRSF21, TNFRSF25, TOX2, TPBG, TPH2, TPP2, TPRG1, TRIP12, TRPM3, TRPS1, TRPV3, TSEN15, TSHZ1, TSPAN14, TTC17, TXNRD2, UBA6, UBLCP1, UFSP2, UGDH, UGGT1, ULK2, UNC45B, UNC5C, USH2A, USP13, USP2, UTRN, VGLL4, VPS53, VPS54, VSTM2A, VXN, WDFY3, WDR64, WDR73, WDR82, WNK2, WNT7A, WSCD2, WT1, WWOX, XYLT1, YAF2, ZBTB16, ZBTB8A, ZC3H18, ZCCHC17, ZCCHC24, ZDHHC14, ZDHHC2, ZDHHC3, ZIC1, ZNF148, ZNF273, ZNF33B, ZNF385B, ZNF491, ZNF536, ZNF592, ZNF618, ZNF626, ZNF678, ZNF775, ZXDC
Column: Table1.XLSX-Foglio1-Unnamed_13
Caption: Click here for additional data file

Paper: PMC10288324
